Paper: PMC5783486
Source: Rummagene, which extracts columns of genes from supplementary tables. Genes are given as human symbols even where the study used another organism, and not in the table's order.

Column: mmr-17-02-2402.nxml--Gene_name
Caption: upregulated and downregulated differentially expressed proteins were 33 and 32, respectively (Tables II and **III**)  Identification of differentially expressed proteins between the Kawasaki disease with coronary artery aneurysm and control groups by isobaric tags for relative and absolute quantitation technologySERPINA1HPIGHMSERPINA3ORM1C9PZPLRG1AGTFGALBPFGGORM2HBA1LGALS3BPFGBCD14SAA1C4BLPACRPHBG2TAGLN2S100A9IGHV1-69-2IGLV3-19IGLV7-46IGLV2-18S100A8RAP1BSRGNTFALBFN1APOA1ITIH1PLGKNG1APOA4SERPINC1AFMHRGAHSGAPOA2PON1APOEGSNF12AMBPSERPINA4ECM1TTRAPOL1PCYOX1RBP4GPLD1APOMCLEC3BBCHEKRT10APOC3SLC14A2
Genes (57): AFM AGT AHSG ALB AMBP APOA1 APOA2 APOA4 APOC3 APOE APOL1 APOM BCHE C4B C9 CD14 CLEC3B CRP ECM1 F12 FGA FGB FGG FN1 GPLD1 GSN HBA1 HBG2 HP HRG ITIH1 KNG1 KRT10 LBP LGALS3BP LPA LRG1 ORM1 ORM2 PCYOX1 PLG PON1 PZP RAP1B RBP4 S100A8 S100A9 SAA1 SERPINA1 SERPINA3 SERPINA4 SERPINC1 SLC14A2 SRGN TAGLN2 TF TTR
